Paper: PMC10307632
Gene lists read by software from the paper's tables and supplementary files (Rummagene). Names were converted to human gene symbols, whatever the organism studied; row order is not kept.

Column: 41590_2023_Article_1502.pdf-2-KRT19CLDN1
Genes (9): ACTA1, ACTA2, DES, MCAM, MYH11, TAGLN, TNNC1, TNNT1, TPM1
